Paper: PMC10948935
Source: Rummagene, which extracts columns of genes from supplementary tables. Genes are given as human symbols even where the study used another organism, and not in the table's order.

Column: LSA-2023-02371_review_history.pdf-0-ANPEP_NAÏVE
Genes (37): ELF3, TFAP2C, NANOG, FGF4, GDF3, GSC, OTX2, ZNF146, SOX17, DPPA3, HMGB3, FAT3, PTPRZ1, ARGFX, KLF5, DDX43, SOX11, STC1, FOXC2, SOX1, SLC22A3, ZNF560, TBX3, NLRP7, GCM1, TBXT, HMX2, THY1, PLA2G3, TFCP2L1, BTK, TFAP2A, FOXA2, POU5F1, DUSP6, ZDHHC22, KHDC3L

Column: LSA-2023-02371_review_history.pdf-1-1_ESRRB
Genes (34): MTOR, TFAP2C, KLF4, POU5F1, TFAP2A, RNF2, NANOG, DAZL, SOX17, ERCC1, WT1, WNT3, TDRD6, TDRD1, TBX3, DDX4, PRDM14, KLF5, CXCR4, CXCL12, ZFP37, BMP8A, GATA3, TCF7L1, EOMES, TFCP2L1, ZFX, NANOS2, TDRD7, KIT, LIN28A, MSH2, NANOS3, BMP4
